Paper: PMC8672114
Source: Rummagene, which extracts columns of genes from supplementary tables. Genes are given as human symbols even where the study used another organism, and not in the table's order.

Column: fimmu-12-778078.nxml--Cytokine
Caption: such as TNF-α, IL-6, IL-1, and others to affect osteoclast differentiation and formation ( **Table 1**)  Summary of the effects of cytokines produced by M1 macrophage on osteoclastsTNF-αIL-1αIL-1βIL-6IL-12IL-18IL-23CXCL2CXCL8CXCL10CXCL20CX3CL1CCL4NOROS
Genes (8): CCL4, CX3CL1, CXCL10, CXCL2, CXCL8, IL18, IL6, ROS1
